Paper: PMC8572764
Gene lists read by software from the paper's tables and supplementary files (Rummagene). Names were converted to human gene symbols, whatever the organism studied; row order is not kept.

Column: JCMM-25-10061-s003.docx-0-DEIG
Caption: composite immune mRNA expression signature characteristically suppressed in CS‐ACC tumours compared to nonCS‐ACC (Table **S2**)  Table S2  Click here for additional data file
Genes (13): CCR6, CD1C, CD1E, CD40, EOMES, GBP2, HLA-A, HLA-B, JAK3, NKAP, SIRPA, TLR5, XCL1
